Source: Rummagene, which extracts columns of genes from supplementary tables. Genes are given as human symbols even where the study used another organism, and not in the table's order.

Genes (10): CTNNA1, CTNND1, DAB2, DNM1, JUP, LEF1, MYO6, PKP2, RIC1, TJP1
Column: ijms-21-03736.nxml--Protein
Caption: of the top-25 Cx43 (GJA1)-interacting proteins (60%) have been directly associated with the IS (**Table 1**)  The top-25 Cx43 protein interactome and its association with the IS. The top-25 (highest prediction setting of (scores >0.9)) interactome for Cx43 was retrieved and constructed using the STRING database version 11.0 (http://string-db.org). In bold letters and gray boxes are highlighted proteins that, like Cx43, translocate to and modulate the function of IS, and its associated referenceTJP1CDH2CTNNB1JUPNEDD4CTNND1MAPK3CTNNA1MAPK1LEF1CSNK1DRIC1DAB2DNM2MAPRE1CLTCSRCPKP2MYO6DNM1DCTN1CLTCL1CLTBCLTAAP2M1

Paper: PMC7279457
